Paper: PMC11236154
Source: Rummagene, which extracts columns of genes from supplementary tables. Genes are given as human symbols even where the study used another organism, and not in the table's order.

Column: pgen.1011337.s008.xlsx-S2_Table-Unnamed_1
Genes (27): MUC5B, TKFC, SLC25A5, ART3, DNAH3, CP, MFGE8, CLU, NEU1, CFAP43, LTF, GPX3, DBI, RNASE10, PSMA3, UGGT1, DNAH8, IQCN, ACRBP, HPX, GAPDHS, SMPDL3A, SH3GL3, GARIN3, EFCAB6, DNAH17, NSUN4
